Paper: PMC12099492
Gene lists read by software from the paper's tables and supplementary files (Rummagene). Names were converted to human gene symbols, whatever the organism studied; row order is not kept.

Column: crc-24-0571_supplementary_table_s1_suppst1.xlsx-Sheet1-Supplementary_Table_S1_Genes_found_by_DESeq2_significantly_associated_with_time_of_sample_collection
Genes (606): ABCC5, ABHD10, ABL1, ABL2, ACBD3, ACKR3, ACSL4, ACTG2, ADAMTS4, ADAMTS9, ADGRV1, ADH5, ADM, ADORA2B, AGER, AGO2, AGR3, AHCTF1, AKAP12, AKAP13, ALKAL2, ALOX5AP, AMOT, ANGEL2, ANGPT2, ANGPTL4, ANKFY1, ANKRD28, ANPEP, AQP4, ARAP1, ARC, ARF6, ARFGAP3, ARG1, ARHGEF7, ARID1A, ARL4C, ARRDC3, ARTN, ASH2L, ATF7IP, ATG101, ATM, ATP13A3, ATP1B3, ATP2C2, AXL, BAG3, BASP1, BAZ1A, BAZ2A, BBS1, BCAR1, BCL2A1, BCL3, BHLHE40, BICRAL, BIN3, BLNK, BLTP3A, BMP2, BNIP3L, BRD8, BTG3, BZW1, C11orf96, C1orf116, C2CD4B, C5AR1, CAMP, CBLB, CBR4, CBX8, CCDC71L, CCDC77, CD200R1, CD300C, CD44, CD55, CD59, CDC42EP2, CDK17, CEACAM6, CEBPB, CEMIP2, CENPN, CEP162, CHODL, CHRNE, CHST14, CHSY1, CLCF1, CLCN3, CLDN18, CLDN4, CMIP, CMYA5, CNKSR3, COX18, COXFA4L2, CREB3L4, CREB5, CREM, CRIP2, CRY1, CSF3, CSNK1D, CSNK1E, CSPP1, CTTNBP2NL, CXCL17, CXCL3, CXCL8, CYCS, CYP2U1, CYP4B1, CYS1, DDIT4, DDX21, DDX24, DEFA3, DHFR2, DKK1, DMBT1, DNAAF1, DNAJB1, DNAJB4, DNAJC2, DNMBP, DOT1L, DUSP14, DUSP5, EAF1, EDNRB, EDRF1, EHD1, EIF4A1, EIF4E, ELL, ELL2, EMD, EMP1, ERCC5, ERMARD, ERO1A, ERRFI1, ETFBKMT, ETS1, ETS2, EXO5, F2RL3, FAM107A, FAN1, FANCG, FBL, FCRL2, FEM1C, FGF2, FJX1, FKBP1A, FLRT2, FLT1, FNIP2, FOLR1, FOSL1, FOSL2, FOXC1, FOXC2, FRA10AC1, FXYD3, GABARAPL1, GATA4, GCLM, GET1, GJA1, GK, GKN2, GLE1, GLIS3, GNA13, GNA15, GNPNAT1, GPAM, GPC1, GPCPD1, GPR183, GPR34, GPR4, GPRC5A, GRPEL1, GSPT1, GTPBP1, GYG2, H4C15, HAS1, HAS2, HDHD5, HEATR6, HES4, HEXD, HEYL, HGS, HIF1A, HILPDA, HIVEP2, HMOX1, HOXB4, HRH1, HSP90AA1, HSPA1A, HSPA1B, HSPA6, HSPH1, ICAM1, ICE2, IER3, IER5, IL18RAP, IL1R2, IL1RAP, IL1RN, IL33R, IL36R, IL4R, INHBA, INHBB, INSIG1, INTS14, INTS8, INTS9, ITGA5, ITGAX, ITPKC, ITPRIP, IVNS1ABP, JARID2, JMJD6, JOSD1, JUND, KDM6B, KIZ, KLF9, KLHL12, KMT2E, KRT17, LARP4, LDLR, LHFPL2, LITAF, LMNA, LOC102724023, LPCAT1, LRFN5, LRRC32, LRRFIP1, LVRN, LYAR, LYPD3, LYPLAL1, MAFF, MAFK, MALL, MAMLD1, MAP2K3, MAPK1IP1L, MAPK6, MAPK8, MAPKAPK2, MARF1, MAT2A, MB21D2, MED12, MED20, MEDAG, MEOX2, METRNL, METTL4, MFHAS1, MFSD2A, MGME1, MICALL2, MMP19, MOCS2, MPZL2, MRNIP, MSANTD3, MT1A, MT1E, MT1M, MT2A, MTHFD1L, MTHFD2, MTMR4, MTNAP1, MTRES1, MUC4, MUS81, MXD1, MYADM, MYO10, MYO9B, MYOM1, NAMPT, NAPSA, NCOA5, NDEL1, NDRG1, NDUFAF6, NEDD9, NFATC1, NFATC2, NFKB1, NFKBIA, NFKBIB, NFYC, NHLRC2, NIBAN2, NIF3L1, NKX2-1, NKX3-1, NMD3, NOCT, NOLC1, NOP2, NSL1, NUCLEOLIN, NUP58, NXT1, OIP5, OMA1, ORAI3, OSM, OTUD4, OXSM, OXSR1, PAFAH2, PANX1, PAPPA, PARP1, PATZ1, PCBD2, PDE8A, PDGFA, PDLIM1, PDLIM4, PEA15, PELI1, PFKFB3, PFKP, PGC, PGM2L1, PHC2, PHC3, PHF20, PHLDA1, PHLDA2, PICALM, PIGA, PIGR, PIGV, PIP4K2B, PITX2, PKIG, PLA2G1B, PLAUR, PLEKHB2, PLEKHG2, PLIN2, PLK3, PLPP3, PNO1, PNP, PNPLA8, POLR1F, POM121C, PPIL2, PPP2CA, PPP2CB, PPRC1, PPWD1, PRIMPOL, PRMT7, PROK2, PSPN, PTCD2, PTGS2, PTP4A1, PTPN1, PTPRE, PUM3, PVR, PWWP3A, PYGO2, PYROXD2, RAB20, RABGEF1, RAD17, RAD50, RAP1B, RAPGEF4, RASAL2, RASD2, RBM39, RBM41, RBM4B, RBMS1, RECQL5, RELT, REPIN1, RFX2, RGL1, RHOB, RIC8B, RILPL2, RIN1, RIT1, RLF, RLIM, RNF126, RNF135, RNF145, RNF149, RNF152, ROGDI, RPGR, RPL12, RPRD2, RRP12, RTTN, RWDD2A, RWDD3, RYBP, S100A12, S100A2, S100A8, S1PR3, SACK1G, SAMD1, SAMSN1, SASS6, SAT1, SAXO6, SBNO2, SCAI, SCD, SCGB1A1, SCGB3A1, SCGB3A2, SDC4, SDCBP2, SDR16C5, SDS, SEMA4B, SEPHS1, SERPINE1, SFRP5, SFTA2, SFTPA1, SFTPA2, SFTPB, SFTPC, SH2D2A, SH3BP5, SH3TC1, SHROOM4, SLC11A1, SLC16A10, SLC16A3, SLC20A1, SLC25A32, SLC25A37, SLC26A9, SLC29A3, SLC2A3, SLC45A3, SLC4A7, SLC67A2, SLC7A1, SLC7A5, SLCO4A1, SLF2, SMAD3, SMARCAD1, SMIM3, SMOX, SNAPC1, SNRK, SNX9, SOCS2, SOS1, SOSTDC1, SOWAHC, SOX7, SPHK1, SPRED3, SPRY4, SPSB1, SRGN, SRXN1, SSTR2, STAC3, STAT4, STC1, STC2, STX1A, SUFU, SULT1A1, SUOX, SWT1, SYAP1, SYNJ2, SYTL3, TAF1D, TAGLN2, TBL1XR1, TCAF2, TCEANC, TCIM, TEF, TENT5A, TEX10, TFCP2, TFDP2, TFPI2, TGM2, THAP2, THBD, THOC3, THRA, TIMMDC1, TIPE3, TIRAP, TLR10, TLR3, TLR6, TMEM121B, TMEM158, TMEM163, TMEM229B, TNFAIP3, TNFAIP6, TNFRSF10B, TNFRSF1B, TNFRSF6B, TNIP2, TOP1, TPPP, TPPP3, TRABD, TREM1, TRIM23, TRMT1L, TSC22D1, TTC14, TTC31, TUBB2A, TUBB2B, TUBB6, UAP1, UBASH3B, UBC, UBE2N, UBE2V1, UBE3B, UBE4B, UCK2, UFL1, UGCG, UGDH, UNC119B, UPP1, USP36, UTP4, VEGFA, WDR43, WDR45B, WIF1, WTAP, WWTR1, ZBTB14, ZBTB17, ZC3H4, ZDHHC9, ZFAND2A, ZFC3H1, ZFP14, ZFP90, ZFYVE19, ZMYM1, ZNF182, ZNF19, ZNF253, ZNF267, ZNF302, ZNF320, ZNF518A, ZNF594, ZNF616, ZNF766, ZNF772, ZNF836, ZNF839, ZSCAN26, ZSWIM3, ZSWIM6

Column: crc-24-0571_supplementary_table_s1_suppst1.xlsx-Sheet1-Unnamed_2
Genes (618): ABCC5, ABHD10, ABL1, ABL2, ACBD3, ACKR3, ACSL4, ACTG2, ADAMTS4, ADAMTS9, ADGRV1, ADH5, ADM, ADORA2B, AGER, AGO2, AGR3, AHCTF1, AKAP12, AKAP13, ALKAL2, ALOX5AP, AMOT, ANGEL2, ANGPT2, ANGPTL4, ANKFY1, ANKRD28, ANPEP, AQP4, ARAP1, ARC, ARF6, ARFGAP3, ARG1, ARHGEF7, ARID1A, ARL4C, ARRDC3, ARTN, ASH2L, ATF7IP, ATG101, ATM, ATP13A3, ATP1B3, ATP2C2, AXL, BAG3, BASP1, BAZ1A, BAZ2A, BBS1, BCAR1, BCL2A1, BCL3, BHLHE40, BICRAL, BIN3, BLNK, BLTP3A, BMP2, BNIP3L, BRD8, BTBD8, BTG3, BZW1, C11orf96, C1orf116, C2CD4B, C5AR1, CAMP, CBLB, CBR4, CBX8, CCDC71L, CCDC77, CD200R1, CD300C, CD44, CD55, CD59, CDC42EP2, CDK17, CEACAM6, CEBPB, CEMIP2, CENPN, CEP162, CHODL, CHRNE, CHST14, CHSY1, CLCF1, CLCN3, CLDN18, CLDN4, CMIP, CMYA5, CNKSR3, COX18, COXFA4L2, CREB3L4, CREB5, CREM, CRIP2, CRY1, CSF3, CSNK1D, CSNK1E, CSPP1, CTTNBP2NL, CXCL17, CXCL3, CXCL8, CYCS, CYP2U1, CYP4B1, CYS1, DDIT4, DDX21, DDX24, DEFA3, DHFR2, DKK1, DMBT1, DNAAF1, DNAJB1, DNAJB4, DNAJC2, DNMBP, DOT1L, DUSP14, DUSP5, EAF1, EDNRB, EDRF1, EHD1, EIF4A1, EIF4E, ELL, ELL2, EMD, EMP1, ERCC5, ERMARD, ERO1A, ERRFI1, ETFBKMT, ETS1, ETS2, EXO5, F2RL3, FAM107A, FAN1, FANCG, FBL, FCAR, FCRL2, FEM1C, FGF2, FJX1, FKBP1A, FLRT2, FLT1, FNIP2, FOLR1, FOSL1, FOSL2, FOXC1, FOXC2, FRA10AC1, FXYD3, GABARAPL1, GATA4, GCLM, GET1, GJA1, GK, GKN2, GLE1, GLIS3, GNA13, GNA15, GNPNAT1, GPAM, GPC1, GPCPD1, GPR183, GPR34, GPR4, GPRC5A, GRPEL1, GSPT1, GTPBP1, GYG2, H4C15, HAS1, HAS2, HDHD5, HEATR6, HES4, HEXD, HEYL, HGS, HIF1A, HILPDA, HIVEP2, HMOX1, HOXB4, HRH1, HSP90AA1, HSPA1A, HSPA1B, HSPA6, HSPH1, ICAM1, ICE2, IER3, IER5, IL18RAP, IL1R2, IL1RAP, IL1RN, IL33R, IL36R, IL4R, INHBA, INHBB, INSIG1, INTS14, INTS8, INTS9, ITGA5, ITGAX, ITPKC, ITPRIP, IVNS1ABP, JARID2, JMJD6, JOSD1, JUND, KDM6B, KIZ, KLF9, KLHL12, KMT2E, KRT17, LARP4, LDLR, LHFPL2, LITAF, LMNA, LPCAT1, LRFN5, LRRC32, LRRFIP1, LVRN, LYAR, LYPD3, LYPLAL1, MAFF, MAFK, MALL, MAMLD1, MAP2K3, MAPK1IP1L, MAPK6, MAPK8, MAPKAPK2, MARF1, MAT2A, MB21D2, MED12, MED20, MEDAG, MEOX2, METRNL, METTL4, MFHAS1, MFSD2A, MGME1, MICALL2, MMP19, MOCS2, MPZL2, MRNIP, MSANTD3, MT-ATP6, MT-CO1, MT-CO3, MT-CYB, MT-ND1, MT-ND2, MT-ND3, MT-ND4, MT-ND4L, MT-ND5, MT1A, MT1E, MT1M, MT2A, MTHFD1L, MTHFD2, MTMR4, MTNAP1, MTRES1, MUC4, MUS81, MXD1, MYADM, MYO10, MYO9B, MYOM1, NAMPT, NAPSA, NCOA5, NDEL1, NDRG1, NDUFAF6, NEDD9, NFATC1, NFATC2, NFKB1, NFKBIA, NFKBIB, NFYC, NHLRC2, NIBAN2, NIF3L1, NKX2-1, NKX3-1, NMD3, NOCT, NOLC1, NOP2, NSL1, NUCLEOLIN, NUP58, NXT1, OIP5, OMA1, ORAI3, OSM, OTUD4, OXSM, OXSR1, PAFAH2, PALM2AKAP2, PANX1, PAPPA, PARP1, PATZ1, PCBD2, PDE8A, PDGFA, PDLIM1, PDLIM4, PEA15, PELI1, PFKFB3, PFKP, PGC, PGM2L1, PHC2, PHC3, PHF20, PHLDA1, PHLDA2, PICALM, PIGA, PIGR, PIGV, PIP4K2B, PITX2, PKIG, PLA2G1B, PLAUR, PLEKHB2, PLEKHG2, PLIN2, PLK3, PLPP3, PNO1, PNP, PNPLA8, POLR1F, POM121C, PPIL2, PPP2CA, PPP2CB, PPRC1, PPWD1, PRIMPOL, PRMT7, PROK2, PSPN, PTCD2, PTGS2, PTP4A1, PTPN1, PTPRE, PUM3, PVR, PYGO2, PYROXD2, RAB20, RABGEF1, RAD17, RAD50, RAP1B, RAPGEF4, RASAL2, RASD2, RBM39, RBM41, RBM4B, RBMS1, RECQL5, RELT, REPIN1, RFX2, RGL1, RHOB, RIC8B, RILPL2, RIN1, RIT1, RLF, RLIM, RNF126, RNF135, RNF145, RNF149, RNF152, ROGDI, RPGR, RPL12, RPRD2, RRP12, RTTN, RWDD2A, RWDD3, RYBP, S100A12, S100A2, S100A8, S1PR3, SACK1G, SAMD1, SAMSN1, SASS6, SAT1, SAXO6, SBNO2, SCAI, SCD, SCGB1A1, SCGB3A1, SCGB3A2, SDC4, SDCBP2, SDR16C5, SDS, SEMA4B, SEPHS1, SERPINE1, SFRP5, SFTA2, SFTPA1, SFTPA2, SFTPB, SFTPC, SH2D2A, SH3BP5, SH3TC1, SHROOM4, SLC11A1, SLC16A10, SLC16A3, SLC20A1, SLC25A32, SLC25A37, SLC26A9, SLC29A3, SLC2A3, SLC45A3, SLC4A7, SLC67A2, SLC7A1, SLC7A5, SLCO4A1, SLF2, SMAD3, SMARCAD1, SMIM3, SMOX, SNAPC1, SNRK, SNX9, SOCS2, SOD2, SOS1, SOSTDC1, SOWAHC, SOX7, SPHK1, SPRED3, SPRY4, SPSB1, SRGN, SRXN1, SSTR2, STAC3, STAT4, STC1, STC2, STX1A, SUFU, SULT1A1, SUOX, SWT1, SYAP1, SYNJ2, SYTL3, TAF1D, TAGLN2, TBL1XR1, TCAF2, TCEANC, TCIM, TEF, TENT5A, TEX10, TFCP2, TFDP2, TFPI2, TGM2, THAP2, THBD, THOC3, THRA, TIMMDC1, TIPE3, TIRAP, TLR10, TLR3, TLR6, TMEM121B, TMEM158, TMEM163, TMEM229B, TNFAIP3, TNFAIP6, TNFRSF10B, TNFRSF1B, TNFRSF6B, TNIP2, TOP1, TPPP, TPPP3, TRABD, TREM1, TRIM23, TRMT1L, TSC22D1, TTC14, TTC31, TUBB2A, TUBB2B, TUBB6, UAP1, UBASH3B, UBC, UBE2N, UBE2V1, UBE3B, UBE4B, UCK2, UFL1, UGCG, UGDH, UNC119B, UPP1, USP36, UTP4, VEGFA, WDR43, WDR45B, WIF1, WTAP, WWTR1, ZBTB14, ZBTB17, ZC3H4, ZDHHC9, ZFAND2A, ZFC3H1, ZFP14, ZFP90, ZFYVE19, ZMYM1, ZNF182, ZNF19, ZNF253, ZNF267, ZNF302, ZNF320, ZNF518A, ZNF594, ZNF616, ZNF766, ZNF772, ZNF836, ZNF839, ZSCAN26, ZSWIM3, ZSWIM6
